Paper: PMC6499170
Gene lists read by software from the paper's tables and supplementary files (Rummagene). Names were converted to human gene symbols, whatever the organism studied; row order is not kept.

Column: fphar-10-00358.nxml--Gene_symbol
Genes (10): DTNB FBXO46 FIG4 GSR ITPR1 LAMC3 MTHFS PBRM1 TMEM63C UQCRC1
